Paper: PMC11542038 (part 2 of 2)
Source: Rummagene, which extracts columns of genes from supplementary tables. Genes are given as human symbols even where the study used another organism, and not in the table's order.

Column: 12276_2024_1316_MOESM3_ESM.xlsx-Supplemental_Table_2-Unnamed_7
Genes (2307): PRIM1 NME3 EIF4A2 SLF2 PSMD1 SYNGR2 ELAVL1 TEF CSRNP2 LATS2 SPATA20 TRIM58 YWHAG SKP2 DDAH2 KLHL29 ZMAT3 SAMD14 ZNF629 NAGS MICAL2 RAC2 AGAP3 ACAT1 PYCR2 MRPL10 GOSR2 NDC1 XPO6 ADAMTSL5 WDR3 SF3B4 CDC123 NPRL3 NXN SCD HSD11B1L HNRNPA1 ZFTA PDZD4 ADCY3 ENO3 CNDP2 NDUFA3 COPB2 SNN ABT1 SH3BP1 GAS1 LGALS1 ABL1 GSPT1 SLC39A4 PIP5K1A UBE2M PPP1R15A HSPH1 GLB1L2 WDR90 EEF1E1 CCNB1 ARSD ARHGAP33 ATP2B4 DNAJC4 SSBP2 ATP1B2 YDJC EXOSC7 NDRG1 NDUFS6 QSOX2 ST3GAL3 GOLIM4 SRSF7 POP7 ANK1 DEPDC1 LRRC42 MRPS12 ATG9A PRICKLE1 ARID5A COL18A1 PPP1R14B RPS6KA2 DALRD3 TXNL4A PSMB6 AK2 COPS7A EGR1 CLDN15 NR1D2 SDCBP BLVRB ENTREP2 ZNF274 GDE1 KIF20A MUTYH PIGQ BTBD3 MTHFR PAQR4 H2BC12 TSPAN3 TUBA1B TJAP1 SIDT2 TULP3 ZNF777 GPN3 LBR PLXNB2 SFT2D1 SLC13A3 PHC2 LOC728392 DHX9 RPL23A EIF5A ZNRD2 YBX1 MYL12B ZNF862 KRT19 METTL25B PLEKHG4 RAB5C NPM3 HID1 MGME1 HIRIP3 SLC6A15 KDM3A CAPG APAF1 PLXNA1 UROD NOP16 DCTN2 MINDY1 CEP57 POMGNT1 PGF TMEM45A WDR62 SLC25A19 ZFYVE1 RRS1 DUSP14 ZCCHC24 H2BC11 ETFA MRTFA FASN VPS37D TNFRSF12A TUBA1C TK1 CCDC183 DLX4 EIF4EBP1 THBS3 ALDOA OCEL1 KMT2A KLHL21 CDK2AP1 CYP51A1 PCNX3 GPRC5A HEG1 XPOT FOSL1 KLF13 MCM2 LEF1 TEAD4 RPL28 MAP4 PEDS1 KIRREL1 C8orf33 SLC39A1 FXYD6 PRDX3 VKORC1L1 TNFRSF10A THOC6 DBI ACTL6A NPHP4 RPS12 NCAPD3 SKIC3 ARHGAP22 SVIL CD151 RRP1B SENP3 SCO1 ADAMTS13 WDR77 KLF10 BCL9L ENKD1 RFTN1 FHIP2B SLC43A1 ANXA1 VCP CENPV CD55 HNRNPA2B1 SIX2 SLC6A8 ALG1 MMP2 DNAAF19 TSPAN5 ZNF581 ANAPC1 CKAP4 LPXN LAMB3 METTL3 RPS3 TSC22D1 PTPMT1 TRIM14 CSRP1 ZNF32 SNX29 NOP9 NIPA2 PACSIN2 RBCK1 MRPL24 CPT1A POLR3H CSPG4 UGCG STMN4 ZC3H4 PRODH RPN2 MBD6 AK1 SRSF9 RPL18 THG1L SUPT5H CHD3 MTMR11 RFLNB VPS11 SLC39A10 TPRN PNO1 GPT2 NXPH4 FKBP1A IFT46 MXD4 SIGMAR1 H2AC25 PSMB1 HSD17B12 FAM43A ORAI3 KRT17 NRXN2 EDC4 PSMB2 FXN ZCCHC12 TWNK DCBLD2 FBXO4 MSRB3 ATF3 DENND2A IRF2BPL CDC42EP3 PLP2 AHNAK NDUFAF2 PSMB3 CELSR1 LSM4 TOMM22 PODXL2 SNRPF PRPF31 NOTCH2 ADGRL1 MSMO1 DNAJC18 MARCHF3 RPS20 TEAD2 SSR3 SLC1A3 SZT2 MRPS23 ARAP1 POLR1D LETM1 NATD1 UGGT1 BANF1 SNAPC1 EPHA10 PSMC2 IRS2 HMBS MAP3K12 LRP5 HSD3B7 JUN C12orf75 PRX PARM1 TXNDC5 SGF29 KNSTRN ZNF445 SERPING1 LMNB2 SNRPB RPN1 GRPEL1 ADAM15 DYRK1B RANBP1 SAT1 MGAT1 RTN2 HBEGF CEP131 CPA4 ZNF747 CDC42EP1 FJX1 CNNM3 KDM6B ACSS2 CCNG1 YJU2B COMTD1 GGACT RDH10 CLN8 SLC25A42 LIMS2 TMED5 BRCA1 RPS25 DNPH1 PHF23 PML SAP30 PTGES2 PILRB PDPN GBGT1 MAN1B1 MOB3A PRDX6 HGS HECTD1 CLIC4 GLI2 TCF3 RGS12 LRFN1 HS6ST2 SYNPO BHLHE41 ZKSCAN1 SRI ADGRB2 TRNP1 ARL2 WDR13 FTSJ1 FLNA ZIC2 WDR45 ME2 MEX3A TMED9 MRPL4 AMPH CCND1 C1R RPL13 CNBP NECTIN4 UBE2Q1 AGPAT4 HEY1 TXNDC12 GLYR1 EIF3I NSUN2 PNPT1 TAF15 OSBPL5 CPT1B FBXW4 PDPR ENTREP3 ACADVL STIP1 TUBB6 CLEC16A HM13 NF2 SLC22A17 FUCA2 NUAK2 SURF1 DAB2 CCDC9B EXOSC4 B3GNT8 RRP36 TBL2 SDHB IVNS1ABP WNK2 NDUFS5 TRA2B SNRPD3 CYCS UNK SLIRP PSMD13 NDE1 ELOVL5 TPM3 ZNF425 MACROH2A1 OLFML3 RGS16 PTMS FOLR1 LEPROTL1 RPS15A ITM2B EEF2K PFN1 PLS3 IVD RHOC WBP1 KLF11 HSP90AB1 SOX12 TNC PTPN6 BST2 UBE2S CIRBP ENO1 PGAP3 KANK3 COQ8A GAL DENND2B LTBP4 ADGRA2 MAT2A SDC2 CCDC92 DDIT4 SLC61A1 PDE9A SLC7A2 RENBP USH1C IMP3 HEXIM2 BCOR SHISAL1 CACNG6 POLL EFNB1 RRAS2 MC1R ADM MFGE8 HYPK CUL4A FDXR SNRNP70 HINT2 NOA1 TMEM86A PDIA6 MPZL1 EMX2 PRELID1 RNF19B SLC35F6 ZNF143 KIF1A EMP1 MRC2 CHORDC1 KIF11 EIF1AX CDH2 ATP1A1 MBTD1 SSRP1 ZNF574 TMEM107 STX1A ZNF446 POLE AHSA1 OXCT1 MAN1A1 PRKAB1 EFEMP1 DDX11 ARHGEF10 KCTD15 AAMP CERCAM AKR7A2 ELP5 GPR153 PKP4 ZNF384 SLC45A3 COG4 MED12 ERCC2 SLC35E2B RNPEPL1 PCK2 SSB ADD3 MARVELD1 DNAJC19 SLC2A6 CD82 UBE2K LDHB OSBPL7 FABP5 PER1 KLHL18 PHYKPL NPTX2 TIMM23 PDCL3 ASNS EMP3 CORO2B PDAP1 RYBP DPYSL4 SLC25A22 CDC37 TP53I3 PRKDC TM7SF2 PRMT1 RPS10-NUDT3 SARDH EBPL HIP1R RARG PDGFB DMKN GTF3C5 PIK3IP1 HACD2 PWP2 RIC8A RCC2 RELB GPRC5C LSM7 ID1 IARS2 NDUFAB1 DDX47 PMM1 MCM5 ADAMTS2 PCCB IMPDH1 FLCN PODXL PDIA4 LETMD1 VPS28 CCT4 AKAP8L MRPL12 TMEM187 USP11 SRRT AKT1 NDUFA9 PPP1R9B PTPN14 RNPEP SSTR5 SLC22A23 COA4 RNF44 RECQL4 RNF126 PFKP SMG1 SPSB3 ADAP2 DNM2 TUBB4B PSMD12 EIF1 GINS1 GALNT16 C14orf132 STMN1 CSNK1D MTFP1 BRI3 PSMG1 HNRNPH1 PSMB5 PA2G4 AP5Z1 JAG1 DUSP1 PPM1F PPT1 HSPBP1 CDK16 NTHL1 ELAC2 YRDC CFAP298 GAR1 RTL5 LONP1 RPH3AL SPACA9 COL4A1 SLC38A1 GTPBP4 FXYD5 ARRB1 LAP3 TTC28 SPEN SORD CMTM4 IRF7 TMEM59L CTC1 SRM ACTN4 MYL12A CRY2 PARP6 PARVA NME1 UBE2QL1 YPEL3 ALDH1A3 CES3 ALDH1B1 USP47 ERAP2 DSP RPS27 STOX1 SFXN2 ENO2 SDK1 MBOAT1 CCDC86 UBR5 PKP2 PDIA3 JUP PGLS MAD2L1 IER3 TIPE1 SYDE1 POLR1A BCAP31 MIB2 HMGCS1 MAP3K14 ELFN2 FANCG POLR1G NHP2 SLC67A1 DDX5 PARK7 PON2 RSL1D1 FBXW8 TFRC KLF9 NUP210 SV2A WWC1 AMBRA1 SLC1A4 CXXC5 EEF2 EVC HMGA2 BBC3 B3GNT2 LUZP1 COQ8B USP20 COL9A3 CYB5A DHX15 TSR1 ARC HOXC13 ZFX CELSR3 IP6K2 ATP11A MCL1 CCT7 MYO10 RYK STAT2 CALCOCO1 GLIS2 MVP AKR1C3 EGFR RPS21 EGFL7 DNAJC8 TXN RBMX CDKN1A WDR4 DDA1 RHBDF1 TMEM161A TUBA1A METRNL MAPK8IP1 ARFGAP2 VAT1 BMF OVGP1 ZNF319 EHD1 TTLL1 ANXA3 PCBP3 ACIN1 SLC1A5 COQ10A PTCH1 APOBEC3C TCTA CYP27B1 SETD2 CASP9 DPP7 PCED1A CCDC3 BCL2L11 RGMA KMT2E PCBP1 PSMC4 CBX5 NT5DC2 EPS8L2 EID2 NFKB2 ZDHHC12 CCDC184 RSF1 RPL13A TRIOBP SLC25A10 PACC1 DCUN1D5 TSPAN11 AKAP12 MYO1C WASF2 CXCL16 TPPP WNT9A PPP1R26 NAT10 FOXRED2 LARS2 TASOR NREP EIF3J MOGS NUDT5 RFC1 CLU SMAD6 PLPP7 ISG20L2 C1orf226 DLG4 EEFSEC PARP1 CYTH2 NAGK GAMT STT3A SCRN1 BAIAP2 TRAFD1 CBR1 AP3S1 DHX34 PPM1H H2BC5 TCF7 MAPK8IP3 ATP1B3 AP1M2 SLC35B1 NDST1 SSBP1 FUOM USP43 ID2 TRIB1 ALYREF LDHA PGAM1 MTG1 NR1D1 ATP5F1B BMP4 MAP3K3 RBM3 DNAJB2 AFF4 USP19 GABARAP YAP1 MAGED1 NIPAL3 TINAGL1 ARMC5 FAM111B VRK3 ZNF496 C1orf198 TBX3 IRAK1 PPM1G NXF1 IGF2BP2 MGST3 TJP2 REXO2 SLC2A3 USP1 HAUS4 PDCD5 SEZ6L2 SYBU LAMP1 SLC25A39 TMEM101 UPP1 NCDN PPP1R13L CAP1 TUBG1 SCAMP3 BPGM FGFR3 DBN1 DNAJB1 MEIS3 PSTK FHOD1 MZT1 PGP FBN2 CCT5 TOMM40 TYK2 PCBP2 SGSM2 POLR2E SPTBN2 ISOC2 FNDC10 PYGL SNRPB2 UBR4 ADCY9 MRAS BBS1 DKC1 RPL41 STK24 NOP10 TMEM205 ITPKB GCN1 ENTR1 CDKN1C BRI3BP CMBL ASF1B HDAC7 BCAS3 TSEN15 FOXD1 PSMD11 TTYH2 ATIC MRTO4 TMED2 MEF2A H6PD E2F5 NOP53 BCL2L1 MYH9 FAM171A1 SYNCRIP APBB3 NR2F2 CMTM3 FAM120A GSN ID3 TOMM5 MORF4L1 TUBB3 FAM193B TOMM6 CEL AIFM2 DGCR6L CAV1 PFN2 PMEPA1 NOXA1 TRABD ZMPSTE24 CYB5B IMPA2 ACTR1B SERTAD1 ACHE CACNG4 CTDSP2 RND1 NPTX1 SPCS2 ABCC4 PSMD7 NKD2 EPHX2 BTG2 GAB2 MAGED2 RUVBL2 ABCC1 WNT5B BTG1 CLPB HSPE1 NOLC1 ASPNAT EI24 KIFC2 CCNB1IP1 MPV17L2 SSBP3 CACYBP NIBAN2 PDHA1 TST EXT1 C1orf122 ACADS SEMA6B GALNT2 SLC2A1 SDC3 SQSTM1 LRFN4 TMEM214 ECM1 ANKS6 RCC1 UBQLN1 RPL29 NEDD8 PDHB GALNT18 SLC35C1 CAD LARS1 SURF4 MAP6D1 NR2F6 VDAC3 DLAT RRM2 ZNF316 MTHFD1 SET POLD1 NCAPG ABCF2 BAG3 ENTPD4 TCEAL8 MIMS2 NUTF2 CARM1 TYMS USP36 B4GALT2 S100A16 SELENOP CARD10 PPM1M PLXND1 MED13 PVR CACNA1H SQLE MRS2 M6PR VAMP2 IFITM3 PNPLA6 ITGA7 GLUL DNMBP ACTB TGFB1I1 DFFA KMT2D PYCR1 FADS1 HS1BP3 TXNDC16 PGPEP1 TCF25 RFT1 DAG1 FBXL19 PFAS FN1 PPIB RPL36A-HNRNPH2 RPL10 UBE2N LRRC56 CSNK2A1 EXOSC3 RNF144A CRIM1 SMC3 C11orf68 EPHB3 XRCC6 PHYHD1 FAM222A GNG4 PRR13 MRPL52 IL32 LYPLA1 FUZ LTV1 LAMP3 UBA2 FGFR4 CNKSR3 ACTG1 FAM50B KCTD20 NOMO1 ETF1 RHOD ZNF358 CA11 PMM2 ECHS1 HMGB1 TP73 WDFY1 PWP1 PSAT1 HEXA BPNT2 CAVIN1 COMT HNRNPK HNRNPL MKNK2 EIF3B MNT OLFM1 RBP7 PPA1 PSMA3 PGK1 PRR5L MLEC SPARC CCT6A NOL7 DPH2 UBAP2 TRAPPC2 FSTL1 ORC1 HNRNPC CDC42BPG CASP2 DENR KARS1 AFAP1 SLC31A1 RFK YPEL1 CLIP2 NICN1 PBX1 IDH2 FLOT2 E2F7 PLEKHB1 ZNF503 MMP19 RPS27A SMIM19 GDF15 MICAL1 MRPL19 FADS3 CREB3L2 SESN1 MEPCE PRDX1 AVPI1 PTRH2 TTC3 MORF4L2 JADE2 KPNA2 NPTN KCNQ4 BPNT1 DNAJC14 BAG2 IP6K1 TMT1A FAM89B TUB PTPRS CEP95 FAABTP CISD2 EFHD1 DIAPH1 MYL5 PCNX2 TNS3 ANP32A CYB5R3 PIK3R3 ZNF362 RHBDD2 CALU RPS2 CCNG2 DAD1 KIF7 TIMM44 MGLL ZNF703 URB2 TARS1 CBR3 CLBA1 IFITM2 B4GALT3 CYTH1 TRMT112 GNAL TONSL CDC42EP4 MTARC1 TM9SF2 LIG1 C21orf58 RHBDL3 F10 C12orf57 MRPS7 HSPA4 ATP1A3 C11orf96 SRSF1 PRR5 PSMD3 SMYD2 GHITM NUMA1 IQGAP1 NFYC SFI1 TMEM130 CFAP251 HEY2 GJA1 LRP1 KIAA0319L SLC27A2 AP2B1 FUBP1 SHC2 BRPF3 PFDN2 TGFB1 SHROOM3 PREP CLPTM1 KRT18 MYDGF RRP1 CORO1B AK4 MT2A ZNF638 RAN CCT3 LRSAM1 TMEM256 IFT140 MB21D2 CALR STX5 OGDHL SEC61G MCRIP1 IGF2BP1 NME4 TMED10 GALT NDUFAF3 RPS9 ACAT2 SFXN1 EEF1G NPAS1 APC2 PBXIP1 AMMECR1L NAT14 MDGA1 LIG3 LY6E ZDHHC5 XPO5 ANKRD1 HNRNPU ATF5 ATP5MC2 TMEM94 PTPRJ MICALL2 APRT EEF1B2 RPL39 LFNG GAS6 PTDSS1 RAB11FIP1 SAPCD2 GAA ARHGAP45 HDDC2 ALOX5 DUSP8 PSAP DERL3 BCCIP LDLR TXNIP CSNK2A2 RPL7A HDGF ASH2L CLASRP PHLDA3 PRDX4 HSP90B1 OLFM2 HINFP DEGS1 TBC1D17 TBCA BMP6 EIF2S1 RPL7L1 KIF1C PRSS23 FASTKD5 SELENOF RMI2 HBP1 RPL32 QPCTL TIMM9 SLC43A2 CNN3 MCOLN1 ACTN1 TNRC6C DARS2 LRRC59 RFX1 SCARF2 GM2A INTS10 NR2F1 CTDSP1 SPPL2B PRPF19 AMH PTGR3 ATG13 ARL4C PPIL1 RAD9A LZTS3 ABHD14B ICMT EHD4 ARHGEF17 CEMP1 HPS1 HMGCL TP53INP2 CCT2 DDB2 SLC7A6 ILF3 TRRAP IGSF3 SEC11C CRTC1 DCBLD1 MAPKAPK2 SCAMP5 SESN2 NABP2 DUS1L HSD17B11 HAND1 AMPD2 TEX261 PLXNA2 SEMA6C RGS19 CRAT PC PLPP3 NSUN5 CYB5D2 VPS51 ATAD2 AMOTL2 UBE2G2 NT5M XRCC5 CRYL1 SCRIB PELO PPARG TCOF1 COL6A2 PLD3 UCHL1 DCAF1 MRGBP SLC12A7 ZNF85 ID4 YPEL5 SIRT2 FBLN5 MXRA7 YKT6 SLIT2 HNRNPM SFXN4 PPME1 IER2 SLC7A5 TSPAN4 KRT8 B4GALNT1 HNRNPA3 SLC3A2 SERPINF1 GNG7 SLC27A4 SPATA18 LTBP3 LRP3 MDM2 KLF16 BLTP2 OAT HNRNPD MRPL36 APMAP RINL ACAD10 HES1 ZXDC H1-0 EN2 DPF2 HPRT1 MFSD11 GADD45A RPS4X MSI1 ZFP90 CRELD2 ALG3 AEN SLC25A11 DEPP1 TPP1 TPT1 DSC3 RHOU ZNF33A RCN1 ELOVL1 MRPL17 ZDHHC18 WLS PCLAF RIPOR1 TEX2 SMG9 NPC2 H2BC21 FAM110A HUNK TNS2 G6PC3 ACVRL1 TRIM8 MYC ERGIC3 ZSCAN18 TSLIG3A ADARB1 FOXC2 KIF26A AMACR POFUT1 GJD3 DOLK DHRS12 SHC1 SEPHS1 EARS2 CTSB AJUBA CAVIN3 RAB7A NACAD PPP2R5B GLO1 EPC1 CTNNBIP1 PTPRF YPEL4 DHCR24 GSTP1 ACSF2 GPC4 SLC22A5 CLK1 FAM216A MDH2 NGRN R3HDM2 CBX2 ATF7IP SCLY TRAPPC6A ACTR3 CDCA3 SACK1H DVL1 RAB8A DPYSL3 SEMA4B GATC MOXD1 RBBP6 ZBTB48 ABCA2 IQGAP3 TAF1C FOXO4 NDRG4 CRIP2 BMP2 VCL MCAM C6orf132 EIF4EBP2 MRPS6 PTMA DNAAF5 CHD2 RIPK1 JTB MYADM TXNDC17 LIMD2 ATP5MC3 PKD1 FKRP SLC27A3 ISG15 LAPTM4B NOTCH1 SLC27A1 CLSTN3 SLC25A45 CHST3 OSMR MYBBP1A FZD8 CHPT1 SEC61A1 HHAT KLF6 SEH1L HELZ ANKRD33B MRPS16 NACC1 GOT2 MRPS17 ADRM1 NDUFB8 CALD1 VDAC1 DDAH1 SRPRB PGAP4 TXNRD2 ZNF385C MRPL28 PGAM5 EPB41L2 PLAT FBXO9 ABTB2 CARHSP1 HNRNPR PTPA FLNC TRIP10 MANBA VIPR1 MT1X SETX BRK1 PAICS CHCHD10 HSPB8 RILPL1 ADAMTS16 TMEM65 CBX4 WTIP FTH1 YBX3 TMX2 NAXE MRPL18 SLC17A5 KLF3 FZD2 P3H2 OSTC FBLN1 FCGRT PIEZO1 FOXO3 NOC2L EPHB6 ALG8 THOP1 DHRS2 CDH3 VASH1 NR4A1 MRPL20 SMS ALDH16A1 CYRIB PALLD ZBTB42 UBE2J2 SMAD7 RBM4 EMG1 EEIG1 NRP1 C19orf38 RRM2B PHF5A NCAPH2 STK11IP PSD4 NOP2 ZNF687 C1orf52 IRX3 USB1 CYTH3 SNX19 TBC1D9 TCEA2 PRAG1 ABCA7 ACTMAP MRPS10 ZMYM4 ZNF395 FKBP4 EIF4G1 CKAP2L CDT1 DCP2 TXNRD1 KLC2 AP2A1 CTPS1 ZNF646 HMOX1 ACACA HSPD1 CIC AGPAT3 PPP1R37 TOM1 NEFL WNK4 RPL10A NSMF POM121 PSMA7 ART5 IGF1R ZER1 NEK6 RUVBL1 ALDH18A1 GRWD1 ALPP SERPINE2 WRAP73 WDR5 STOML2 GTF3A FTSJ3 E2F4 MAN2B1 NDUFA8 SURF6 MMS19 POLR2A LARP1 SLC16A1 CALHM2 FAM89A MAP2K1 PPP1R13B DBP DNAJA1 RAD23B AMER1 SORT1 EDA2R SLC39A14 PCDHGC3 ATP6V0D1 TMEM147 ZNF668 RPS29 NPTXR CCND2 SPSB2 ZNF341 POLR1B MFSD2A LPCAT1 FGFR2 TLE3 NAV1 DNAJB11 GPX8 YWHAB HSD17B10 NIPBL PCMTD2 KAT6B TUBB2B CGN KAT2A SYTL1 PLA2G4C MOV10 MRI1 AKIRIN1 CD44 MXD1 RSAD1 TAGLN2 PPM1D NDFIP2 CXCR4 LAMC1 DHX33 PMAIP1 JUNB TMEM132A DGCR6 HP1BP3 SPHK2 TNFRSF10D SNRNP40 PSMA1 CYS1 GGT7 TBC1D14 TPI1 VEGFB PPP2R2C EPOP H2AC6 TSHZ1 EXD3 FN3KRP PSME3 XBP1 EMC9 DELE1 GNL3 ARF4 CCDC102A NRARP FDPS CLPP TCEAL7 UBALD2 ATP5MC1 DNAL4 ATF7 CREB3L4 JAM3 PSMD2 CUL7 CBX1 EIF4G2 SNRPC SH3BP4 DPYSL2 ATP2A2 TMSB10 FAM234B RBM19 NCLN RETREG3 COLGALT1 PTPRU RPIA SEC61B ZNF770 IDH3G LRATD2 EIF4A1 IFI35 TIMM10 PSMD8 IER5 ABTB1 PEMT DENND3 GADD45G HOXC4 RBPMS2 SMOC1 LBH KLF5 RBM5 ADAMTS8 HIGD1A NEO1 IGBP1 TRIM28 ODC1 ARHGAP1 MAPK8IP2 WDR54 BUD23 POLM BLOC1S1 DNAJA3 UCK2 TPM1 ITGA5 BASP1 CTIF IARS1 MRPS15 RPL37 ZNF282 PKM TECPR2 APOBEC3B KANK1 CASP3 SLC25A15 TIMM10B TRIM21 SRPRA GATA2 CREB5 LYPLA2 ZNF517 TNIP2 LAS1L MPND TCP1 NDUFS8 TUFM ABCG1 NEURL1 STAT6 PRRT3 HRK SYT12 SH3KBP1 MRPL23 SLC52A2 SOX4 LINGO1 COPS6 STMN3 HOMER2 RTL8C H1-2 PTK2B PHB1 EXTL3 BID RNF41 SOD1 SLC29A2 SLCO4A1 MELTF ARPC2 KRT80 PLA2G6 KPNB1 TACC3 DUSP4 CDIP1 CHST14 NFIX ROGDI CDH24 NHSL3 MYORG STRAP CCNI LOXL1 DAZAP1 CRAMP1 GMPPA CORO1C NID1 PLXNB1 HDAC5 JUND KRI1 DUSP3 TBX1 CAV2 CACNB3 TMEM158 TSC2 F11R FAM107B RACK1 SOX2 C2orf81 IRF2BP2 CNN2 GALNT10 DRC4 RAB29 RASSF4 TRMU SEPTIN6 SLC41A1 WARS1 SLC48A1 TRIP13 PAQR8 FAM171A2 SPCS1 HSPA5 FANCE RAB31 SLC7A1 CAPN2 BRD8 SLC35B2 PRR11 RRBP1 UAP1L1 UTP6 ANKH EBNA1BP2 ARSA CTTN AURKAIP1 MYL6 ILF2 RCN2 ANGEL1 PEX6 SRXN1 PMPCA CDKN2C HMGA1 RPS27L PLK2 RSPH3 POLR3K FGFRL1 C1QBP MTCH2 YWHAE ARSB QPRT ARVCF HIPK3 PCM1 BRD1 AP3B2 CCN1 CCNDBP1 PAN2 IPPK IFRD2 PLXNA3 CLPTM1L ANXA2 SF3A3 AP1S3 MAP1B RBM12 NECTIN2 MRPL3 ZFP36L1 PI4K2A CHKB ARPIN SMARCC1 POLD4 ST6GALNAC4 YARS1 BSG ATP13A2 ATP5MF COL26A1 NUCLEOLIN F2RL1 TOLLIP CNPY2 IFI27L2 SUSD6 MMACHC C1orf21 SRSF4 TMSB15A C2CD4C SMC2 NCS1 ING4 ROBO1 PLD2 CHMP7 SZRD1 NUDC PTGES3 NMT2 CCN2 XXYLT1 TMEM177 DHCR7 SNRPG JOSD1 TKT C1RL KIAA1217 PRPS1 SKAP2 PINK1 CANX CROCC MIDN SELENBP1 UCP2 KLK1 IRF1 SERINC1 PROSER2 SLC12A6 KLHL22 TARDBP ZBTB10 CORO7 EFTUD2 SUGP1 PCF11 SCARA3 PNPLA2 PGD MAOA CD109 EBF4 PAK2 SLC35E1 RPL37A NTF3 KNTC1 ANXA2R CCDC157 TK2 TESK2 NSDHL EEF1A1 MAPK4 IPO11 CSTF2 KLHL15 SRF FTL KDM1A AAMDC ANKRD52 ZNF691 COL6A1 MXRA8 TDG CCDC124 HNRNPAB GSR PGRMC1 LIMD1 IRS1 BHLHE40 LMF2 TIMM50 GLMP ACOT9 THAP4 BRD2 SLC16A14 SULF2 ACTA2 PLK3 GATAD2A GTF2A2 AMDHD2 HEATR3 ERMAP EIF2S3 SLC12A4 SNAP23 CTSZ FERMT1 S100A10 MCFD2 GPI HYOU1 XRCC1 LAMB2 POLRMT NOTCH3 IDH3A GPC3 ZNF768 SEPTIN3 UBA52 CYBA HDAC2 MAP3K6 PCDHGA11 CTSC PXDC1 SERBP1 ACO1 BACE1 CSK TMEM38B DENND6B LTBR DDIT3 ACOT8 TFDP1 MROH1 CHD6 CFL1 PLOD1 EPHA2 ADISSP TSC22D3 CACFD1 CISD3 TOR1A ZFTRAF1 SLC5A6 BICD2 NUAK1 MCRIP2 TBKBP1 MBTPS1 MED22 COCH ACTR1A ZNF554 MMP15 SAE1 RASSF1 INKA2 HGSNAT HLTF NHERF1 PAK1 FOXP4 GABARAPL1 ACACB IMPDH2 VIM YIPF3 TNFRSF10B ZNF205 DESI1 SINHCAF NXPE3 GAS2L3 SSBP4 DPAGT1 PSMC3 RAP2B GAL3ST4 CITED2 LDAF1 KANSL2 SLC19A1 INPP5A KLHL5 PSMD14 TCP11L1 SLK SLC20A2 ST3GAL5 EPHX1 TENT5B PIGL MRPS34 COL5A1 ADAMTS1 HACD3 PIDD1 CENPU ISYNA1 ERGIC1 ADCK5 UCHL3 WDR12 SMYD5 TMCO1 PEX16 CHTF8 EZR UMPS SMARCA4 FRMD8 CLTB FHL3 TRIM47 GNPNAT1 RBL1 NAA20 MRPL14 HES4 EFNB3 RAB24 MMP14 FSTL3 GNL3L TCN2 PSMA4 RAB5B PDCD11 TMEM138 DRAP1 HSPA9 RNH1 PACSIN3 FAM53C ESRP2 GRN MGST1 SCARB1 PRMT5 MCCC2 SPTB TUBB2A DNAH17 TPPP3 GPATCH4 ACLY TGOLN2 C1orf159 PNRC1 TUFT1 RHOBTB3 HELZ2 USP5 RAI14 HEXD CD320 ACAP3 COQ5 NYNRIN TMEM109 CDK19 B4GALT5 NUP188 TIMM13 ZNF524 SBDS GART TANGO6 TSN KDELR2 TNFRSF21 RRP12 SNRPA1 MGMT TMOD1 PHPT1 ZSWIM8 HSPA8 SEPTIN9 INAFM1 THOC2 MTHFD1L KIF3C

Column: 12276_2024_1316_MOESM4_ESM.xlsx-Supplemental_Table_3-Supplemental_Table_3_List_of_genes_inversely_regulated_by_YAP_5SA_and_serum_deprivation; 12276_2024_1316_MOESM4_ESM.xlsx-Supplemental_Table_3-Unnamed_1
Genes (236): UBE2T TUBB4B WNT10B S1PR1 TGFB2 NCAPH H3C8 EIF5A2 ASF1B SLC7A2 KCNAB3 FAM107B H3C7 TUBB AURKA NLRP10 ORC6 C1QTNF2 WDR62 PLK4 GNG11 CDC7 RAD51AP1 CCL20 ERCC6L H2BC3 LHX2 H2BC6 CDC20 H4C3 E2F7 COL4A1 NLRP1 H2AC16 ASPM DEPDC1 ZNF704 ETV5 NDC80 H2BC17 AREG KCNJ15 CDH2 KNL1 CDCA8 POLE2 ESCO2 ADORA1 TMEM158 MCM6 BMP6 TNFSF15 ETV4 ST6GALNAC3 CDC45 GINS4 C11orf24 H3C1 MGLL OIP5 CDC25C H2AC13 CKAP2L CDCA2 FEN1 ZNF367 H2AC14 CENPN H3C10 KREMEN2 E2F1 STX11 TTK H2AC15 SLC1A1 H2AC11 BRCA2 MYBL1 TUBB2B INHBA H3C13 KIF18B MCM2 SPC25 FAM167A CEP78 KIF23 PCSK6 NEGR1 H3C3 CLSPN PLEK2 TROAP ITGB5 SEMA7A CDC6 EXO1 DIAPH3 DTL MCM5 KIFC1 CDC25A PKMYT1 SPRY4 CDCA5 TRIML2 H2BC14 SERTAD4 ZWINT SYNE3 H2BC10 TUBA1B TUBB2A BATF3 ODC1 SHCBP1 CD83 FUCA1 RAD51 BCL2 TGM2 ADAM19 RGCC ABCC4 SERPINE2 AKAP12 TCF19 LTBP2 FBXO5 GRAMD2B ARHGEF39 H1-5 TUBB6 SLC35F3 SPRED1 DLGAP5 LMNB1 GAS2L3 UHRF1 LOXL3 AARD SKA1 BUB1B SPRED2 TOE1 GINS2 THBS1 COL8A1 NRG1 DDIAS KIF20A DEPDC1B EME1 H4C13 KIF2C NCAPG CTNNAL1 H2AC8 H2AC4 CDKN3 UBASH3B CCND1 CCNE2 POLA2 ZBED2 H1-1 STC1 CCNA1 MTMR7 CENPA H3C2 ADAMTS15 ANLN HMGA2 ZNF732 TK1 BUB1 FOXM1 FSCN1 CENPV H4C1 LRRC8C SGO2 KCTD15 GINS1 SLC2A3 MXD3 ESPL1 FAM111B NXN H4C4 RAB31 NUF2 NT5E AURKB RUNX2 SLC7A11 BLM H2BC13 CMTM7 CCNA2 MCM10 CDK1 F3 H2AC12 DNAJB5 ARL4C UBE2C TEDC2 BICC1 FIGNL1 HJURP SPINK6 CCNF DAW1 KRT34 SH2D5 MCM7 CENPI KCTD14 MYBL2 SPAG5 CENPM MKI67 PAG1 NAV3 CDH4 H2BC11 RRM2 IQGAP3 FANCA CEP55 MTARC1 RFTN1 KIF15 PIMREG

Column: 12276_2024_1316_MOESM4_ESM.xlsx-Supplemental_Table_3-Unnamed_3; 12276_2024_1316_MOESM4_ESM.xlsx-Supplemental_Table_3-Unnamed_4
Genes (204): ANGPT1 FUT2 TTLL1 ZBTB7C VILL TSPYL2 CXCL14 TXNIP BMF KLK11 SPATA6L NAALADL2 MAOA TRIM6 PIM3 TNFAIP2 RBBP8NL ZNF503 PRR15L CALML5 CRIP2 CRABP2 PTH1R TMT1A SERPINA3 DCN ID1 STX19 MMP7 ITGA4 CYP3A4 MUC19 CSPG4 UNC5B CFI DNAJC15 AHNAK2 SNCG RASSF6 MAF MYC GLUL SELENOP TMEM100 ATP10B C20orf202 MAP7D2 RNASE1 GRAMD1C IER5L MUC15 LRP1 PPARGC1A HSD11B2 CASP14 OR7C1 ACE2 ABCC2 AKR1B10 NCCRP1 RAB15 ABCA9 TSHZ2 DDIT4 BNIPL SP6 IP6K3 TMEM140 TNFSF11 DCST1 SULT1B1 KLHL3 SCPEP1 CRACR2B SERPINF1 GCSAM KY ACADM IRX3 PAQR7 CNGA1 IFITM10 AKR1B15 UCN2 ATP6V1B1 IL17RE LY6D TJP3 ROM1 PLIN1 IL1R1 MME ZNF467 RYR3 AKR1C3 PCDHGB7 PCDHGB6 CLCA4 EPN3 CHI3L2 KLRG2 CROCC APOB DLEU7 ACSL1 NID1 VWF SLC47A2 CRAT PCDH9 RAPGEFL1 COL28A1 PCDHGB3 CEL FMO5 RAB26 PLCL1 RORC GRIK5 TP53INP1 TNFSF14 GREB1 CLDN8 ZEB2 CD36 PLIN4 KCNK5 KIAA0513 TNNI2 CPAMD8 BBOX1 SCARA5 CD86 SNCAIP ITGB7 ETNK2 PCDHGA5 IL34 TSC22D3 MYOT CLEC7A DBP PCDHGA10 MX2 ZSCAN31 LRRK2 SACK1E PLCD4 PCSK4 FIBIN LRRC56 KRT19 DMPK SELENBP1 AOC1 KRT15 PRKCD TRIB1 SEMA6D CYP4F8 PADI2 TNFSF10 ALDH3A1 OVGP1 CYP4F12 DOCK10 NYNRIN OLFML2A VAV3 ECT2L ANKRD65 ATP13A4 RIC3 RIPK4 AQP3 TMPRSS13 PDCD4 CYP3A5 RCSD1 DIO2 NBEAL2 HOPX COL2A1 CCDC88B SULT1E1 XKR3 WNT4 MEGF10 SPSB1 FBXO32 VWA7 FOS CCN5 IFI44 DQX1 KLK8 CERKL PDE1C NKPD1 CYP4F3 PBX1 GNAO1 ARHGEF38 HDAC5
